Paper: PMC11810522
Source: Rummagene, which extracts columns of genes from supplementary tables. Genes are given as human symbols even where the study used another organism, and not in the table's order.

Column: S2631717624000288sup001.docx-1-A1
Genes (17): ADCY1, ADCY2, ADCY3, ADCY4, ADCY5, ADCY6, ADCY7, ADCY8, C2, C3, C4A, C5, C6, C7, C9, PSMD1, TWF1
